Paper: PMC12763896
Source: Rummagene, which extracts columns of genes from supplementary tables. Genes are given as human symbols even where the study used another organism, and not in the table's order.

Column: 12920_2025_Article_2279.nxml-Table_2-Gene
Genes (16): CPNE4, DCAF5, ERI1, HIVEP2, MAP2K5, METTL15, MFHAS1, MSRA, NALF1, NPC1, PINX1, PTPN22, PTPRO, TFAP2B, TMEM106B, XKR6
